Paper: PMC9513868
Gene lists read by software from the paper's tables and supplementary files (Rummagene). Names were converted to human gene symbols, whatever the organism studied; row order is not kept.

Column: 12885_2022_9922_MOESM4_ESM.xlsx-gene_list-Unnamed_2
Caption: ASC and PE were centrifuged at **1**  Additional file 4: Supplementary Table 1. Gene list of 59 gene panel (A) and 1021 gene panel (B)
Genes (116): SF3B1, SPSB4, PIK3CB, ABL1, EZR, PER1, PALB2, FLI1, ATP2B3, NRXN1, RAF1, BRSK1, ROS1, SNCAIP, FUBP1, SEMA3A, PTPRJ, ALK, CRTC1, OPCML, PABPC3, H3C2, ERCC2, KDR, SERPINB4, POM121, TUBB3, MIOS, CD5L, MYH10, ASCL4, TAF1L, UMPS, TSC2, DPYD, H3-5, CTNNA2, RNF43, ABCA13, ERRFI1, PSMB1, MNX1, PIK3CA, MLH1, EPC1, AGO3, FGFR2, APEX1, NOTCH1, FRMPD4, MAX, RSPO2, EPHA3, TRIM58, FAM135B, VEGFA, TNN, GIGYF1, DIS3L2, COL2A1, PLAC8, SOX9, LAMA2, STAT5A, NCF4, SLC67A1, MUTYH, IL21R, PRKAR1A, RHOT1, HOXD11, TGFBR2, CBR1, IDH2, DDR2, CREBBP, WDTC1, RANBP2, C8orf34, FBXW7, CLP1, H1-4, IL7R, ARID1A, CYP2D6, FGFR3, FANCG, RET, AXIN2, TCL1A, CHD6, ZIC3, AKT1, IRF6, BCLAF1, ACTG2, PREX2, MYCL, PC, TGM2, AHNAK, MAML3, BRAF, HGF, CCND1, IFITM3, FCGR2B, GPC3, KDM2B, XBP1, KMT2A, PTPN11, CDK4, NIN, LRP6, CDK8

Column: 12885_2022_9922_MOESM4_ESM.xlsx-gene_list-Unnamed_3
Caption: ASC and PE were centrifuged at **1**  Additional file 4: Supplementary Table 1. Gene list of 59 gene panel (A) and 1021 gene panel (B)
Genes (112): SRC, CDKN1A, SUCLG1, ESR2, IGF2, TRIO, OR11G2, FGFR3, ESR1, MKI67, TUSC3, CHD8, ABCB1, HCLS1, HOXD13, BRWD1, MYC, CDA, CTNND1, APC, BAZ2B, SETD2, MCL1, RAF1, JAK2, MYH11, XPC, PAX5, BRCA1, FGFR4, LCP1, NCK1, GAB2, THBS1, PRF1, EPHA5, MPO, TNPO1, PGR, ADGRA2, TCP11, CCND2, UPF3B, EPHA1, PIK3CG, CBR3, NSD2, EIF3A, ZNF217, DICER1, RASA1, ROS1, BCORL1, ABL2, APOBEC3B, PTCH1, RARA, SEMA3E, MAP3K13, HNF1A, KDM3B, MSH2, ITGB3, NTM, CRKL, ARID1B, CACNA1D, TAL1, FCRL4, FLNC, DRGX, SPTA1, COL5A1, BCL2L11, PTPRK, TMEM127, RIT1, IL6, NCOA4, VHL, CYP3A4, ACVR2A, H2AC6, FUS, LRRC7, GKN2, FANCM, PSMB5, SNTG1, SLC22A2, RSPO3, KEAP1, NKX3-1, ATM, H4C9, INPP4B, SMARCA4, CLSPN, CRYBG3, PMS2, NOTCH2, PCDH18, ASH1L, CDK6, PLAG1, POM121L12, AKAP9, FGFR1, PAG1, AXL, DLC1, SFPQ

Column: 12885_2022_9922_MOESM4_ESM.xlsx-gene_list-Unnamed_4
Caption: ASC and PE were centrifuged at **1**  Additional file 4: Supplementary Table 1. Gene list of 59 gene panel (A) and 1021 gene panel (B)
Genes (115): EPHB2, CLTC, HLF, PRKAA1, CACNA1E, ITK, FH, HCN1, KEL, FMN2, BRAF, RSPO2, IRF2, MSH4, HSD3B1, ACVR1B, RPS6KB1, NOTCH3, ARAP3, AR, GALNT12, NSD3, FAS, SGCZ, TRPC5, LRRK2, COL5A2, PTGS1, SRD5A2, HOXB13, NTRK1, EIF4G3, MSH6, FGFR2, ETS1, PBRM1, MDM2, BRCA2, KIT, ARID2, NUTM2A, NLRC3, PIK3R1, CDKN1B, PTCH1, SUCLG2, MYH14, OR2T4, LRTM3, THBS2, BTLA, KMT2C, ABCC1, ASMTL, POTEG, CUX1, XRCC1, MAPK3, TMPRSS2, PCLO, PAK1, MRTFA, CCND3, FGF10, WT1, CDH11, CHD9, SLC22A3, EXT1, GLB1L3, B2M, RUNX1T1, TBL1XR1, SLX4, CSF1, IGF2R, MAP2K2, TEC, STAG2, GPX1, CYP3A5, DMD, ZNF384, NCOA2, PTPRO, PLCB1, RASGRP1, PHF1, DNMT3A, LEF1, SNX29, SMO, NTRK2, SEMA6A, BCR, RNF213, FLT3, PTCH2, EPHA4, FXR1, USH2A, CSF1R, DTX1, TXNIP, MYCL, TOP2B, CDKN2A, ACVRL1, ALB, IL6ST, RB1, SRC, H2AC11, NOTCH2, BBS9

Column: 12885_2022_9922_MOESM4_ESM.xlsx-gene_list-Unnamed_5
Caption: ASC and PE were centrifuged at **1**  Additional file 4: Supplementary Table 1. Gene list of 59 gene panel (A) and 1021 gene panel (B)
Genes (112): MPL, AKT1, CYBA, RBL1, AMOT, SMAD2, CTCF, SULT1A1, DCC, GATA3, BAP1, MDM4, MYCN, ELF1, KIF5B, NOD1, TYMS, PIK3C2A, COL5A3, FGFR3, SRGAP1, ASXL1, SERP2, ETV1, ITSN1, H2AC16, IMPG1, TP53BP1, NTRK1, NF1, POU2AF1, BRD4, THRAP3, LYN, RUNX2, PTPRT, VHL, GRB7, WIPF1, SLCO1B3, KRAS, ZNF521, OR4A15, NCOR2, GLI1, PAK3, CADM2, TRRAP, ASPM, CDKN2A, ARFGEF1, PIK3R2, CDH18, SLC34A2, MYH9, TBX15, EGFR, HDAC9, HRAS, EXT2, TNFAIP3, USP6, BCAS1, CNOT3, EPHB6, HSD3B2, FMR1, XPO1, MSN, PTGS2, RUNX1, HMCN1, PDGFRA, TENT5C, DUSP22, PRKCB, PTEN, BUB1, BIRC2, PCSK6, BRCA1, CCNE1, FYN, SH3PXD2A, CHFR, FLCN, MCC, PCK1, IGLL5, CSF3R, DNAH6, FAT1, YBX1, FGF14, STAT3, SOD2, EPHA7, CTNNB1, LGALS8, CCNA1, IRS2, RBM10, TENM3, PLCG1, MTOR, ADAM29, ROBO1, NOTCH4, STK11, ABCC11, NUMA1, DDR2

Column: 12885_2022_9922_MOESM4_ESM.xlsx-gene_list-Unnamed_6
Caption: ASC and PE were centrifuged at **1**  Additional file 4: Supplementary Table 1. Gene list of 59 gene panel (A) and 1021 gene panel (B)
Genes (114): EPHB1, NUP107, IGSF10, H2AC17, USP8, TJP1, SDHA, ANGPT1, COPS2, MED12, MCM3, JAK1, HSP90AA1, FGF23, NCSTN, PMS1, CHI3L1, MLLT3, PRKCI, TP63, SMAD4, SUZ12, TOP1, IDH1, CSMD1, MYD88, TP53, RB1, SHH, PDGFRA, SOS1, ARFGEF2, NRAS, DYSF, KIF5B, SERPINA7, PCSK7, ELF3, HECW1, CYP19A1, KNSTRN, MRE11, ASTN1, CDKN2B, FAT2, XRCC2, MYO3A, TBX22, HNRNPDL, FLT1, NTRK2, PRKN, KLB, JARID2, ERBB2, AKT2, GNA11, ROBO2, EGFR, PPP1R17, CD274, ESR1, TERT, BRD4, PIK3C2B, ADAMTS5, SRGAP3, ING1, MAP2K1, YY1AP1, OR4C6, BRCA2, LZTS1, CDH23, GLI2, ABCC2, CAMTA1, CCNB3, BARD1, DDX3X, ETV5, TSHR, PTPN11, MSR1, PDCD1LG2, BCL11A, LIFR, PLCG2, PTK2, FZD1, ELAC2, TYR, CTNNA1, NPM1, BRIP1, FN1, STK11, SLIT1, DNAJC11, BIRC3, ATM, LRP1B, WNK1, RECQL4, HSP90AB1, GRM3, RET, RXRA, ZNF638, PTPRU, BRINP3, CNOT4, EZH2, NOS3

Column: 12885_2022_9922_MOESM4_ESM.xlsx-gene_list-Unnamed_7
Caption: ASC and PE were centrifuged at **1**  Additional file 4: Supplementary Table 1. Gene list of 59 gene panel (A) and 1021 gene panel (B)
Genes (112): MEN1, CHN1, RAD50, ELF4, PLK1, PPP2R1A, NTRK1, HSPA8, IDH1, FGF3, ADGRL2, ROS1, CD74, BCL2, DDX5, OR5L2, NRAS, CSMD3, WNT5A, MDH2, MACF1, ARHGAP26, PDGFRA, MTHFR, CDC73, PTPN13, MLLT6, PRKDC, FNDC4, REL, EBF1, MS4A1, NTRK3, ELOC, SUFU, GLI3, TYRP1, BMPR2, IKBKE, RHEB, FBXW7, NBN, MAP2K1, NDRG1, KALRN, PIK3C2G, VDAC2, AKT3, DNM2, HERC2, TPM3, SRSF2, CCND1, SOX10, CPS1, ERBB3, CYP1B1, RET, TFE3, SDHAF2, KLF4, BTK, FAP, JAK2, ERBB2, KIT, NAP1L1, EME2, ETV6, TOP2A, ZNF750, ADCY1, CCT3, NUTM1, TFDP1, CDKN2C, ROBO3, ATR, SETBP1, TSHZ2, TSC1, RYR1, CAPN7, PDCD1, CNTN1, ABCG2, NUP210, SVEP1, HOXA11, GNAQ, ZBTB16, MET, INHBA, TLE1, ANK3, AMER1, BCL11B, EPHB4, PMS2, PARP1, NQO1, G3BP1, RAB35, SMARCA4, SI, SLIT2, CDK13, ASXL2, CTNNB1, GSK3B, XRCC3, FLT3

Column: 12885_2022_9922_MOESM4_ESM.xlsx-gene_list-Unnamed_8
Caption: ASC and PE were centrifuged at **1**  Additional file 4: Supplementary Table 1. Gene list of 59 gene panel (A) and 1021 gene panel (B)
Genes (106): KAT6A, CUL3, RAC1, ARHGAP29, IDH2, CDH1, CSNK1A1, CIITA, PDCD11, PDGFRA, TPR, OR6F1, NR1I2, H2BC5, WSCD2, NEB, NUP98, HOXA13, NAV3, FASLG, TSHZ3, BCL2A1, TFDP2, TP53, MAML2, FGF4, ELL, CYP1A1, LPP, EP300, ATIC, CARD11, ANKRD27, SIN3A, INPP4A, MAP2K2, ABRAXAS1, DNMT1, PTPN2, EWSR1, CEBPA, CREB3L1, PASK, TCERG1, MTRR, ZFHX3, FCGR2A, GSTM5, HSPD1, PDGFRB, SDHB, MMP2, MET, BNC2, SYNCRIP, PPP6C, ZNF804B, PLXNA1, RYR2, MAD1L1, RHOA, VEZF1, CNTN5, TLL2, ALK, EGFR, CHD1, NSD1, SOX17, ACACA, SETDB1, MSH2, GMPS, ZC3H11A, FLT4, SYK, PIK3R3, C1QA, NCOR1, SMARCB1, SMAD3, RAD51, TMPRSS2, SRSF7, U2AF1, EMSY, ATRX, ECT2L, DEK, RELN, KLHL6, POLD1, HEY1, PRRX1, GNAS, G3BP2, IKZF1, CCT5, JAK3, FOXA2, MECOM, ERBB4, AFF1, EPOR, ROCK1, BCL2L1

Column: 12885_2022_9922_MOESM4_ESM.xlsx-gene_list-Unnamed_9
Caption: ASC and PE were centrifuged at **1**  Additional file 4: Supplementary Table 1. Gene list of 59 gene panel (A) and 1021 gene panel (B)
Genes (105): TLR4, HSPH1, PDK1, RICTOR, PMS2, NR2F2, RFC1, HIP1, SSX1, SLC16A1, DHX35, BPTF, INPP5D, H2BC11, MAGI2, FOXA1, SMARCE1, PRX, ELMO1, RPGR, EPPK1, IFNG, SYNE1, MET, CASP8, KDM5A, POLE, TTF1, SPEN, FAT3, ANKRD30A, MAP2K4, SMC1A, KAT6B, SF1, NTHL1, FCGR3A, TP73, SDHC, UBE2D2, NBPF1, FANCA, CKS1B, LRP2, EPAS1, TPM3, TCF12, PLXNB2, P2RY8, CYLD, GNA12, ZNF814, EEF1A1, CSNK1G3, WWOX, ERCC1, GRIN2A, MSH3, PAX3, BCL2L11, GSTP1, CHD1L, NFATC4, FOXO3, SBDS, MITF, TFE3, TBX3, PRAM1, ZFP36L1, EML4, C1S, HOXA3, AURKA, EZR, RAD51B, VIM, ACIN1, RAC2, KLK1, FGF6, NDUFA13, MEF2C, CDK12, IKZF2, DOCK2, MUC5B, OBSCN, PDE4DIP, GABRA6, ZMAT3, BCOR, CCT6B, CNTNAP1, PIP5K1A, CASP1, PTPRB, MMP11, CYP2A13, AFF2, APC, ARHGAP35, CHEK1, TRAF5, ATP12A

Column: 12885_2022_9922_MOESM4_ESM.xlsx-gene_list-Unnamed_10
Caption: ASC and PE were centrifuged at **1**  Additional file 4: Supplementary Table 1. Gene list of 59 gene panel (A) and 1021 gene panel (B)
Genes (103): MYB, RPL22, TTL, SDHD, SLC1A2, C3orf70, INPPL1, PAX7, FAT4, CRLF2, CYP2C19, F8, MAGOH, PKD1L2, EGR3, PDGFB, PTPRD, GUSB, ERG, UBR5, WWP1, SMO, AFF3, WASF3, ACTB, PRDM1, DHX9, H2BC12, MGA, BRD2, AR, KDM5C, CNTNAP5, PHF6, CBFB, NFE2L2, AURKB, DOCK7, PSG2, TGFBR1, SF3A1, TSC1, CD22, STAG1, BCL3, FKBP5, ZFP36L2, RAD21, FGFR1, CSNK2A1, H1-2, TRERF1, BLM, NR4A2, MAP3K1, EPCAM, TCF7L2, GNA13, CDK4, NTRK1, RGS3, GATA2, FOXQ1, MN1, RAD51C, POLQ, CHD3, IKZF3, FOXL2, ANKRD30B, CHEK2, ATP11B, HDAC1, ERCC3, SPOP, KRTAP5-5, TCF3, EPS15, P4HB, POT1, IFNGR1, CILK1, TLX3, LRP4, PPARG, MLH1, CASQ2, FANCC, ELN, NCAM2, KCNJ5, DAXX, NF1, TAF1, MSH2, HOXA9, SMC1B, SCUBE2, RINT1, ARID4B, MSH6, OGDH, CLCC1

Column: 12885_2022_9922_MOESM4_ESM.xlsx-gene_list-Unnamed_11
Caption: ASC and PE were centrifuged at **1**  Additional file 4: Supplementary Table 1. Gene list of 59 gene panel (A) and 1021 gene panel (B)
Genes (103): PDILT, FGFR2, HDAC4, UGT1A1, LRP5, RHOH, CTLA4, TCF4, TAF15, CYP2C8, GNG2, RPTOR, NFE2L3, MAML2, EIF2AK3, NCF2, FRG1, MYBL2, TUBA3C, SLC22A16, ETV6, BMPR1A, TRIM24, OMD, NF2, TGFBR3, DDR1, CHD4, SOX2, STAT1, DIAPH1, MAPK1, CRNKL1, MLH3, ACTG1, DOT1L, CD33, FOXP1, CDK6, AFF4, FAM131B, ANKRD36B, WWP2, ARAF, PKHD1, ARNT, BCL9, PABPC1, PSIP1, CBL, KCNQ2, MNDA, H3-3A, FANCD2, ATP1A1, MTOR, H1-3, IGF1R, NRP2, RAF1, GFRAL, BRD3, SMURF2, SEC31A, POLR2B, IRF4, AXIN1, RAD54B, COL1A1, IL1RAPL1, CLDN18, EPHA2, L3MBTL1, PTPRF, ZFPM2, IFITM1, MIB1, COL26A1, CBLB, FCGR1A, PBX1, HOXC13, WDR90, SF3A3, ERBIN, SERPINB3, KDM6A, FLG, TET2, H2BC17, SPRR3, ERG, MYC, LSMEM1, PIK3CA, TMEM132D, NTRK3, RNASEL, CIC, PRDM16, TSC2, RAD51D, PPM1D
